Paper: PMC11371918
Source: Rummagene, which extracts columns of genes from supplementary tables. Genes are given as human symbols even where the study used another organism, and not in the table's order.

Column: 41598_2024_Article_71433.nxml-Table_2-Sample
Genes (6): C2, C4A, C5, C6, C7, C3

Column: 41598_2024_Article_71433.nxml-Table_4-Sample_1
Genes (12): RPS20, RPS27, RPS25, RPS21, HTR1E, RPS26, RPS19, FAU, RPS24, RPS28, RPS29, RPS23
